Paper: PMC9525691
Gene lists read by software from the paper's tables and supplementary files (Rummagene). Names were converted to human gene symbols, whatever the organism studied; row order is not kept.

Column: 41598_2022_Article_20817.nxml--Gene
Caption: 100 significant associations were found for these traits (Supplementary Table S5), out of which **4**  Significant association results for FA composition traits, including SNPs with at least two significant effects on different traits or different tissues (q < 0.10)KRT10NLE1EPHX1KCNH2AHNAKLIPETNFLRP4SCDFASNACACAWDR17P2RX5
Genes (13): EPHX1, NLE1, TNF, WDR17, LIPE, AHNAK, FASN, ACACA, KCNH2, SCD, P2RX5, LRP4, KRT10

Column: 41598_2022_20817_MOESM2_ESM.xlsx-GBS_genotyped_markers-Gene
Caption: also available. The list of markers genotyped by GBS is included as Supplementary Table **S1**  Supplementary Table S1
Genes (724): TK2, MICU3, CUBN, STRADA, RELL1, CTSO, DENND2A, PAPLN, PLXNA4, TRAPPC9, NAT14, CD4, CDH23, CHLSN, ANKLE1, EPG5, SLC43A3, BCL11B, AGTPBP1, ANKDD1A, TRPT1, CEP164, PDZRN4, SLC9C1, SLC26A2, OTOA, OPRL1, C20orf96, MBTPS1, CCDC141, UNC13B, GPRC5A, MARVELD2, ANKRD39, ITSN1, KIF21B, ITGAL, C1orf87, NAP1L4, FAM193A, VPS26C, EPHB6, ITGA3, MAPRE1, ATG7, CERS2, DHRS13, HSD17B1, SPHKAP, CITED2, COL2A1, LAMC3, PTPRN2, EMB, PHACTR4, SLC38A8, SLC4A8, LIG1, NPTXR, CSF2RB, RNF112, UMODL1, ZBP1, ABCC1, DENND1B, MIA3, METTL25, ISM1, SMARCAL1, LRIG3, PITRM1, FGD6, RIMKLA, UBA6, MOG, SIX4, TRIP4, NDST3, ARFGAP3, CRACR2B, HEATR6, PACSIN1, ZNF217, SGO2, D2HGDH, SLC38A10, CD6, FSHR, MELTF, ISG20, SPCS2, WDCP, PGCKA1, NAALADL2, CRB1, PLA2G1B, SLC5A10, VSNL1, SLC1A7, KIF13A, MTHFD1L, MANBA, TBX10, ASB15, COL14A1, DSP, ITIH2, CACHD1, VNN1, SCARB2, UROS, SERPINA1, ADGRD1, SGK2, ARHGAP30, EPHA8, NXNL2, NIPAL4, ADARB2, VRTN, GUCA1B, LARP1B, ADSL, PHRF1, TMPRSS6, SOX10, SH3BP5, SERPING1, AACS, NBEAL2, CIMIP2B, PKD1L2, KNDC1, ESYT1, HENMT1, PGAM5, ACBD5, KAZALD1, ATP6V1H, TSPAN4, GHR, ELOVL2, PAQR5, ADRA2C, BCAR3, KCNJ5, ACTR5, CACFD1, COL18A1, GPR149, C9orf43, SLC19A1, EMP1, WDR5, KAZN, BDP1, HPS5, DHX33, GRSF1, WDFY2, HMCN2, SLC24A4, AIF1, MTIF3, WDHD1, RPL7A, NMD3, ANKRD35, ADAMTS7, OVCH2, TJP1, MCM10, GOLGA4, HJURP, ALPK1, RCC1L, TIAM1, SDHAF2, PTPRZ1, NRG3, GAR1, MAP3K14, BDKRB2, PRIMPOL, IQGAP3, MAB21L3, AXDND1, IMMP2L, CYB561, NHSL1, CPT1A, ARHGAP24, TNS4, GRAMD1C, ITIH1, GPD1, HSDL2, PLA2G6, PARD3, MAML2, PKHD1, FBXL6, CA10, DXO, CHRNA2, MFSD2A, ITGA11, QRICH2, CALU, UNC93B1, ICAM2, METTL1, NKX1-2, RGL2, ECI2, GRID2, ZNF644, CSTA, PDE4DIP, C4A, TBC1D16, SGK1, SVIL, POLN, CAPN5, DUSP16, TRPV5, PPARGC1A, C1RL, RGSL1, GDF5, VTN, PGM2L1, DLGAP1, CCL1, ZFYVE26, SPMIP4, TENM2, TDP2, SCN4A, ACKR1, PIK3R6, CCDC122, UTRN, NTPCR, SIRPB2, SYNDIG1L, TPT1, MLIP, GBA3, CDC42EP3, NYAP1, LIPA, VPS37D, AIRE, ADAD2, SERPINB1, PTER, MC4R, SLC29A2, DIS3, VAV3, SPSB4, ACSF3, MS4A10, METTL13, CFAP61, GPRC5D, SBF1, FREM1, ZBTB40, PGLYRP3, DMP1, SLC12A9, DUSP29, DNAJB6, PPP1R3G, AFAP1L1, SLC10A6, TRIM66, MYOC, PIP4K2A, SELENOS, FAM180A, DBN1, MIEF2, SLC16A14, CHRNE, SLC52A3, GID8, ZRANB3, PI16, PLEC, MAN2B2, GRM4, LTN1, IQCK, LRRC66, OBSL1, PDCD11, LARS2, AVPR1A, PAMR1, NEU4, KCNJ9, HPS4, ERCC6L2, ARAP3, GPN1, EVPL, RNF6, PECAM1, ZBED4, IDO2, STIP1, GREB1, OR6A2, TNFRSF19, BCAS1, OGDHL, SLC37A1, GAS2L1, PWWP2A, CEP68, MFHAS1, EML1, IL7R, TEP1, NBAS, OR51F1, GPER1, NMNAT1, MLH1, CFAP99, PPP1R12A, FRAT1, NLRC5, FBH1, PLEKHG1, BECN2, SLC36A1, DTX4, FAM91A1, IQCE, KRT73, C4orf17, SUPT5H, GPR156, CLCN1, KIF18B, RYR3, ALS2CL, HAP1, PCNX3, IFI44L, MAGI2, RNF14, CPNE8, ABCA5, CSF1R, CHST9, BRMS1, KRT79, DDO, NOD2, SLC23A3, RPF2, EP400, PDE3A, NCOA4, NEU3, XYLT1, MANSC4, SERPINF2, PPP2R5A, SLIT3, RIF1, PLB1, MARCHF10, TRANK1, GPX7, PRICKLE1, SDK1, OR52H1, PTPRQ, COL27A1, ULK4, IFIT1, OR51S1, NUPR1, TMEM132D, PRRT3, ATP2C2, TNXB, PEG10, SSH3, DOCK7, VANGL1, ZNF804A, BMP2K, SLC41A2, CHIT1, DNMBP, ELMOD3, MTNR1B, SNORC, CDCP2, RALY, PCDHGA4, RASGEF1B, BRF2, CENPE, CHD7, DIS3L2, DSC1, WAC, TAF1A, UPK3A, IBSP, FUCA2, TMEM126B, SCAMP3, TTLL11, MYO9B, ANKRD11, MC1R, TBC1D1, CLYBL, MAPT, SPMAP2L, MICALL2, SERPINA4, COBLL1, TUBGCP6, PPARGC1B, USF3, KIF14, SOX30, CNTNAP5, FAM221A, ABCG8, NTSR1, RNH1, RASL11A, TTC19, EIF2D, ABCC2, KIAA1614, COL17A1, COX10, ZNF579, CDK5RAP2, TRIM67, IL18RAP, PCDH17, HCN1, SLC25A21, PLD2, ERCC3, STXBP1, FAM194C, WDR27, GH1, ADAM33, CTCFL, EDDM3B, CTNNA1, PROB1, MGAM, CIMIP4, KCTD1, GALNT5, OTUD4, JAM2, F10, SCOC, ABCC10, CUL7, TDP1, PTPN22, RSRP1, ANKRA2, ACOT4, STX8, BRD1, SCX, ARHGEF5, OTOGL, WWC2, LAMC2, P3H1, ABCA7, ABHD15, DPYD, HAO2, NUDT13, INTS8, SEMA3D, P4HA2, BCAN, SLC25A17, REXO4, NEU2, RNF150, FAM111B, PHACTR1, SLIT2, AKIP1, CRAT, DNAJC27, MYT1L, FAAH, MYO7A, SUCLG1, AFTPH, PCSK5, PROM1, PRDM14, ITGAM, ZFHX4, CRACR2A, TOMM40L, SLC34A2, SNRK, ACE, SLC35G1, TMEM131L, DISP1, PISD, HIVEP1, TBATA, NOC2L, SH3TC1, TPP2, AKAP12, NEB, TSEN15, SLC35A5, C1orf115, MYO10, KLHL33, OPN4, PRSS12, CCL21, KPNA7, PREX1, C9, GPSM2, COL4A3, KIF26B, C12orf56, URGCP, HEATR4, WWC1, DENND1A, CDCA2, YJU2B, CCL4, MTCL2, CACNA1I, CTSF, KANK4, SP110, PIGG, TNFRSF13C, KIAA1217, KMO, AP2A2, AP4E1, PPP3CA, SCART1, RETSAT, ZSCAN25, NCOA3, RFTN1, DENND3, QRFP, APMAP, ABCA8, LEMD2, BNIP5, MEAK7, CXCL2, UGGT2, CCDC69, PLIN5, BTN2A2, SPTBN2, COL4A2, HS3ST4, ZNF202, PTDSS2, GPC5, CDK17, HTATIP2, TXNDC11, PTPRC, VCAN, KLRG2, SLAMF9, GPAM, PRR11, ACOX3, SIMC1, GSDME, NID1, USP43, C5, ART4, ZNF398, TIMM29, PLD3, KIAA0825, PLA2G4D, IRS1, PROKR2, TMCC1, LHX4, AHI1, SH3BP4, SERPINA12, LAMA1, MFRP, POLD2, PLEKHM1, PROKR1, PHTF2, B3GALT4, TACC2, CAPN1, TMEM61, SETX, IST1, CENPQ, DPYS, SEMA5A, CREBZF, PRKAG3, HELZ2, FAM217B, TMC3, ABLIM2, SLC4A9, SUMF2, CFAP65, HS1BP3, PARP4, GTF2IRD1, PDLIM7, PRCP, TG, LY6H, RASSF7, CCDC170, ATPSCKMT, ZACN, NEK2, SEMA6D, SLC15A5, MADD, KRT72, DNAH9, PALMD, SLC5A4, MROH2A, INHBE, RAI1, CCN4, HOXD4, DLK2, RAI14, OLR1, DYSF, CEACAM20, AMPH, OSBPL3, TMEM156, METTL17, CLPB, F2, LAMB3, YEATS2, C11orf86, ARHGAP26, KCNK7, GPR180, CAPRIN2, HFM1, MAP3K19, UTP20, VWA8, EFHB, FYCO1, BSND, SRP72, ATP13A2, TPR, PER2, IL4R, STYXL2, ANKHD1, IL16, PTPN18, ITPR3, GARIN4, RADIL, COL4A4, ZNF18, DOP1A, CEP152, SH3TC2, CHRNA6, JCAD, TNK2, HUNK, ZSCAN30, FNIP2, LTBP1, SOWAHA, SACK1D, FAM163B, TRIM2, RAB3IL1, RAD17

Column: 41598_2022_20817_MOESM6_ESM.xlsx-Growth_and_fatness-Gene
Caption: Supplementary Table S4. Significant association results (q < 0.10) are included in Supplementary Table **S5**  Supplementary Table S5
Genes (19): MFRP, TMCC1, EPHX1, DENND1B, NMNAT1, LRIG3, SOWAHB, NFE2L2, LIPE, CTSS, LEPR, CSF2RB, FREM2, FTO, FAM194C, POLN, SCD, TFRC, ACACA

Column: 41598_2022_20817_MOESM6_ESM.xlsx-Fatty_acid_composition-Gene
Caption: Supplementary Table S4. Significant association results (q < 0.10) are included in Supplementary Table **S5**  Supplementary Table S5
Genes (33): CITED2, MARVELD2, NEU3, EPHX1, SOWAHB, IRX3, PLCD1, NMNAT1, TNF, KCNH2, NLE1, TTN, ADIPOQ, CSTB, WDR17, HOXD1, MSTN, CPT1A, PCNX3, MLIP, SCD, CSKMT, FASN, KRT10, MYOD1, SLPI, LRP4, P2RX5, LIPE, PDLIM3, RAD17, AHNAK, ACACA

Column: 41598_2022_20817_MOESM3_ESM.xlsx-Hoja1-Gene
Caption: the literature mining and from pure and Duroc-crossbred Iberian muscle RNAseq data13,14,40 (Suplementary Table **S2**)  Supplementary Table S2
Genes (123): TNF, TNC, ATF4, SIM1, RFX7, GHR, NMNAT1, LOXL4, FOS, ITIH3, CRH, EPHB6, ARHGEF37, TRIM63, CD1A, ADIPOQ, NR4A3, GPX2, CSKMT, CCDC71L, MC4R, ACHE, ART5, TFRC, TP53, RPF2, HOXD1, NFE2L2, ADAMTS8, IRF1, METTL21C, ANGPTL3, FASN, NUMA1, PLCD1, PUS7L, LRIG1, MLIP, DLK1, LEPR, P2RX5, POLR3D, NLE1, PRKAG3, ANXA8, CREB3L1, MYF6, CEBPA, EGR2, MYOG, CREBBP, TGFB1, AHNAK, UCP3, HSPA2, EPHX1, MRTFA, PVALB, GIP, GDF5, CSTB, ABRA, WDR46, CAST, ACSL4, EGR1, CLCA2, CHRDL2, TFB2M, MAP4K2, CFB, NEU3, SOWAHB, NT5DC3, CTSS, CHRNG, ACACA, SHQ1, ANKRD1, MYOD1, PAK1IP1, PPARA, ACOT13, HEBP2, KCNH2, CTSZ, PLEKHF1, PNPLA2, FOXO1, DGAT1, BMP2, PLIN2, FRMD4B, IGF2, AMPD1, RRP15, LIPE, NUDT17, RETN, FABP3, PPARGC1B, MT3, CTSL, KRT10, WDR17, CD4, NOS1, SCD, PPARG, LRP4, CTSD, LEP, MSTN, IRX3, PER1, MT-CO3, PDLIM3, MC1R, CTSF, FOXO3, FREM2, AGRP, ITIH4
